Paper: PMC11352731
Gene lists read by software from the paper's tables and supplementary files (Rummagene). Names were converted to human gene symbols, whatever the organism studied; row order is not kept.

Column: biomolecules-14-00916.nxml-Table_1-Target_Genes
Genes (10): ARID2 PCDH10 BSG CTH CDCA3 CD276 CPEB1 EMX1 FAS TRAF6

Column: biomolecules-14-00916.nxml-Table_2-Histone_Modifications
Genes (8): SETD2 RNF2 HDAC11 KDM5C HDAC4 SUV39H1 SMAD3 PKM

Column: biomolecules-14-00916.nxml-Table_3-Target_Genes
Genes (10): CCL3 P4HA2 BTG3 PGK1 TPM4 MYLIP RPRD1B USP8 LATS2 CPT1A
